Paper: PMC10803364
Gene lists read by software from the paper's tables and supplementary files (Rummagene). Names were converted to human gene symbols, whatever the organism studied; row order is not kept.

Column: 41467_2024_Article_44935.nxml-Table_2-Gene
Genes (7): EXOC3L1 FBXL8 KCTD19 KCTD8 SPATA16 WDR19 ZDHHC1
